Paper: PMC9554710
Gene lists read by software from the paper's tables and supplementary files (Rummagene). Names were converted to human gene symbols, whatever the organism studied; row order is not kept.

Column: fcell-10-1009908.nxml--Overview_of_annexin_expression_dysregulation_in_human_cancers_VS_normal_samples; fcell-10-1009908.nxml--Roles_of_annexin_dysregulation_in_cancer_biology; fcell-10-1009908.nxml--Clinical_and_therapeutic_relevance_of_annexins
Caption: biomarkers for cancer diagnosis, prognosis, disease monitoring, prediction of treatment response and/or therapeutic targets (**Table 3**)  Clinical significance and potential therapeutic implications of annexin dysregulation in human cancersAnnexinANXA1High: OC Fu et al. (2020)ANXA2ANXA3ANXA4ANXA5ANXA6ANXA7ANXA8ANXA9ANXA10ANXA11ANXA13
Genes (12): ANXA1 ANXA10 ANXA11 ANXA13 ANXA2 ANXA3 ANXA4 ANXA5 ANXA6 ANXA7 ANXA8 ANXA9
